Paper: PMC12380917
Gene lists read by software from the paper's tables and supplementary files (Rummagene). Names were converted to human gene symbols, whatever the organism studied; row order is not kept.

Column: Table1.xlsx-S1-109_M2-Macropgage_related_genes
Genes (109): PCSK6 VDAC1 EMC2 EIF4E3 PTPN18 TRIM45 ERRFI1 ZNF623 MTFR1 TMEM60 PSME1 TCP1 TMEM14B DCTPP1 OTUD6B LEF1 RHBDL1 CD24 FAM111A CCDC9B UTP23 TTC39C PHKB P4HA2 ELOC TPD52 LRRFIP2 MAP2K6 LACTB2 DLG3 CCDC24 WASHC5 SLC35A2 MORF4L2 IGFALS POP1 DERL1 EPB41L4B KYAT3 ATP6V1H ZDHHC9 CISD1 MRPL13 SLC20A2 C8orf33 RNF139 CCDC74B LIMCH1 NAB2 SPINT1 POLR3GL NOP53 GREB1L CEBPD PLEKHA4 KRTCAP3 BEND5 C1RL PCP2 BCL3 PLCD1 HSPA9 KRT15 BAMBI ADAM9 PTGES3 DCAF13 CLIC6 UBXN11 IP6K2 TUBA3D GRHL2 GSTT2B SEMA3B PIGR KRT17 ARMC1 CAMK2N2 MAL2 SIAH2 LTA4H PCMT1 TFPI2 PAICS MTDH KDELR2 FOXJ1 SUSD3 QPRT ME3 FLT3 RGL3 LDLRAD3 QARS1 S100B N4BP2L1 C1orf53 NUDCD1 SORBS1 PROM2 JAK2 SLC16A2 BATF RAB2A SLC25A29 ETFA CACNA1H STOX1 TMEM70
